Paper: PMC11129018
Source: Rummagene, which extracts columns of genes from supplementary tables. Genes are given as human symbols even where the study used another organism, and not in the table's order.

Column: bmjophth-2024-001720.nxml-Table_2-Gene
Genes (7): ARR3, NYX, P3H2, RP2, RPGR, TRPM1, VPS13B
